Source: Rummagene, which extracts columns of genes from supplementary tables. Genes are given as human symbols even where the study used another organism, and not in the table's order.

Genes (10): FABP1 FABP12 FABP2 FABP3 FABP4 FABP5 FABP6 FABP7 FABP9 PMP2
Column: 1479-7364-5-3-170.nxml--Gene
Caption: of FABP family members has shown both dispersion and synteny, as demonstrated in Table **1**  Human FABP genes, as listed in the Human Gene Nomenclature Committee (HGNC) and Online Mendelian Inheritance in Man (OMIM) databasesFABP1FABP2FABP3FABP4FABP5FABP6FABP7FABP8FABP9FABP12

Paper: PMC3500171
